Gene lists read by software from the paper's tables and supplementary files (Rummagene). Names were converted to human gene symbols, whatever the organism studied; row order is not kept.

Genes (5): TFAP2A, TFAP2B, TFAP2E, TFAP2D, TFAP2C
Column: bsr-39-bsr20181928.nxml--AP-2_family_member
Caption: and AP-2ε [22]. Selected information regarding chromosomal loci and their characteristics are summarized in **Table 2**  Chromosomal localization and characteristics of AP-2 family members (based on information from GeneCards and NCBI ‘Gene’ databases)TFAP2ATFAP2BTFAP2CTFAP2DTFAP2E

Paper: PMC6418405
